Gene lists read by software from the paper's tables and supplementary files (Rummagene). Names were converted to human gene symbols, whatever the organism studied; row order is not kept.

Genes (12): LEPR, NTRK2, BDNF, TUB, SIM1, CPE, SH2B1, LEP, PCSK1, KSR2, MC4R, POMC
Column: v1.xml-TABLE_1-GENE

Genes (36): MKS1, LZTFL1, RBMX, SDCCAG8, WDPCP, IFT27, BDNF, INPP5E, IFT172, EHMT1, BBS9, TRIM32, BBIP1, BBS7, BBS4, RAB23, MKKS, GNAS, TTC8, ARL6, NIPBL, CREBBP, AFF4, TBX3, BBS10, BBS5, ATRX, ALMS1, UBE2A, BBS2, CUL4B, RAI1, NTRK2, PHF6, BBS1, CEP290
Column: v1.xml-TABLE_2-Unnamed_1

Paper: PMC6226269
